Paper: PMC8876162
Source: Rummagene, which extracts columns of genes from supplementary tables. Genes are given as human symbols even where the study used another organism, and not in the table's order.

Column: sensors-22-01577.nxml--Acronym
Caption: caching policy and how it can be implemented on top of existing caching schemes. **Table 1**  List of AcronymsICNCSCDNPITBFCBFN-CSCPMNDNCCNCO
Genes (7): AQP1, CEBPZ, CS, CFB, CPM, IRF6, NDN
